Paper: PMC13749717
Gene lists read by software from the paper's tables and supplementary files (Rummagene). Names were converted to human gene symbols, whatever the organism studied; row order is not kept.

Column: Table2.xlsx-Human-mouse_orthologs-Human_symbol_HGNC
Genes (144): SLC26A2, MAP2K1, MAPK3, SYK, TP53, TXN, CD36, PLCG2, MAP2K7, IL10, SOD3, MAP3K5, YES1, P4HB, PTGES3, CYP1A1, FYN, ATF2, SCARB1, IKBKG, TLR4, MAPK8, MAPK11, MMP9, ATP7A, NFKB1, LY96, SOD2, RAC1, PLCG1, CHUK, MAPK12, PRDX6, TXNRD2, GPX7, AQP8, NOX4, GPX8, ARNT, TRPC4, OLR1, HSP90AB1, JUN, TLR1, RELA, ATOX1, IL6, TRPV3, MAPK14, CALM3, TXNRD1, SRC, CASP1, MSR1, CD14, CYCS, MAP2K3, TIMD4, NFE2L2, AHRR, PRDX2, CXCL1, CAMK2A, MAP2K4, PRKCD, IL1B, LYN, GPX2, IKBKB, NR4A1, CD68, TAB3, CAMK2B, GPX1, TLR6, MAP2K2, CXCL8, VCAM1, CCS, TLR9, IFNB1, MAPK13, PRKACA, LAT, TLR2, BAX, PRKCB, IRF7, MAP3K7, CAMK2D, CALM1, TRPM2, TIRAP, PRDX5, CAMK4, TRPV4, TRPA1, CAMKK1, TRPM8, FOS, HMOX1, IRAK4, PRDX3, AKT1, MARCO, RAF1, TAB2, MYD88, NOX5, AIP, TNF, ICAM1, MAP2K6, CAT, GSTP1, TRPV1, TXN2, NLRP3, IRAK1, TRAF3, CAMKK2, SOD1, MAPK9, GPX5, NFKBIA, TRAF1, GPX6, CAMK2G, PRDX1, MAPK10, AHR, GSR, CYBB, NQO1, ELK1, CALM2, CHI3L1, PDK1, NUDT2, CXCL10, NOS2, CYP1B1, MAPK1, SLC26A1

Column: Table1.xlsx-Sheet1-Receptor_mechanism
Genes (12): TLR9, CYBB, SCARB1, TRPM8, AHR, TLR2, TLR4, CD36, TRPA1, TRPV4, TRPV1, MARCO

Column: Table1.xlsx-Sheet1-HGNC_Name
Genes (15): TRPM8, AHR, TRPV1, NLRP3, TRPA1, MARCO, TLR4, OLR1, TRPV4, CYBB, CD36, TLR9, MSR1, TLR2, SCARB1
